Paper: PMC6513982
Source: Rummagene, which extracts columns of genes from supplementary tables. Genes are given as human symbols even where the study used another organism, and not in the table's order.

Column: Table_2.DOC-0-gene_symbol
Caption: ranked in the top 50 and genes with MeanDecreaseGini ranked in the top 50 (**Supplementary Table S2**)  Common genes in MeanDecreaseAccuracy and MeanDecreaseGini ranked top 50  Click here for additional data file
Genes (129): THBS1, ASPM, GPR17, ESR1, MYOD1, AMBP, ORC1, ZWINT, H2BC14, GNG7, FOS, DCN, H4C1, H2BC11, CDC20, PIMREG, RAD54L, ACTG2, CDC25C, FGF2, MELK, ISG15, NUF2, H4C5, CXCL10, NEK2, H3C4, KIF20A, SAA1, IGF2, F2, TPX2, OIP5, ACTA1, EGR1, BDKRB2, ACACB, NCAPG, H3C10, CSF2, H3C3, HJURP, SHH, CXCL9, H2BC17, MKI67, H4C14, NTS, H3C8, CXCL2, KIF15, H4C9, H4C4, ALB, CDT1, ACTC1, POLQ, ASF1B, GAL, ACTBL2, CDCA8, KIF4A, PRKG1, HDAC4, MMP9, IL13, CCNB1, HMMR, CALB1, CDK1, H3C1, GNG4, TTK, CDC6, CACNA1C, H3C13, H2AC7, GNAO1, H2BC12, ACTL8, EXO1, H2BC18, SPAG5, NCAPH, FOXM1, KIF14, H3C12, KIF18A, H4C6, PLK1, CDKN2A, IL2, CXCL12, H3C2, H2BC5, AURKA, UBE2C, IL6, AURKB, MCM10, CCL2, PTGS2, H3C7, CENPA, H4C2, DMD, H3C11, BUB1B, SPP1, KIF2C, ACTN2, H2BC26, ACTA2, BDKRB1, ADCY5, H2BC9, JUN, ADCY2, SPTA1, CDC45, TRIP13, DLGAP5, CCNB2, LRRK2, GNG8, TOP2A, H2BC13, AGTR1, H4C3

Column: Table_2.DOC-0-common_genes
Genes (24): H4C14, CCL2, CSF2, H2BC5, CDK1, ACTN2, BUB1B, ISG15, H3C1, RAD54L, ZWINT, H3C2, H2AC7, OIP5, DCN, HDAC4, KIF15, ACTBL2, FOXM1, CCNB1, SHH, MMP9, PLK1, H3C4
